Source: Rummagene, which extracts columns of genes from supplementary tables. Genes are given as human symbols even where the study used another organism, and not in the table's order.

Genes (7): IP6K1 PPIP5K1 PPIP5K2 IP6K3 IPMK IP6K2 ITPK1
Column: v1.xml-Table_1-Enzymes_Alternative_name

Paper: PMC12823050
